Paper: PMC6120625
Source: Rummagene, which extracts columns of genes from supplementary tables. Genes are given as human symbols even where the study used another organism, and not in the table's order.

Column: supp_gr.233346.117_Supplemental_material.docx-3-
Caption: Supplemental Material
Genes (8): JUN, FOSL2, JUNB, HES2, BCL3, CEBPB, EP300, CTCF
